Paper: PMC11832458
Source: Rummagene, which extracts columns of genes from supplementary tables. Genes are given as human symbols even where the study used another organism, and not in the table's order.

Column: main.nxml-Table_2-Gene
Genes (7): SOX2, GAPDH, POU5F1, FN1, YWHAZ, TBX5, NKX2-5

Column: mmc6.xlsx-Matrisome-ECM_proteins_Gene_name
Genes (352): COL21A1, ADAMTS12, BMP4, MMRN1, S100A7, F13A1, LAMA5, PLAU, SEMA7A, ANXA6, ADAMTSL5, PLXDC2, SRPX, SERPINB7, CXCL12, PODN, ADAMTS15, COL5A1, C1QTNF6, FGF14, SERPINB6, ADAMTS19, COL5A2, CD109, ADAMTS14, A2M, LTBP2, CSTB, EFEMP1, MMP23B, SERPINE2, ANXA4, FBN1, IGFALS, PTN, GAS6, NGLY1, CXCL1, SMOC1, PDGFC, LTBP3, CTSA, SEMA3A, COL6A3, SCUBE3, PLXNB2, COL12A1, LOXL3, GDF6, CPN2, MFGE8, SFRP2, TIMP1, PLOD2, SDC1, MFAP2, GDF11, LAMA2, SDC4, FLG, F9, EFEMP2, EMILIN3, COL18A1, CILP, CST3, BDNF, ADAMTS1, LGALS9, MMP14, SULF1, COL8A1, ANXA3, COL4A2, ANGPTL3, COL2A1, LAMA4, PXDN, DPT, HGF, MGP, TGFB2, SERPINB2, HHIP, MATN3, VWA5A, SERPINC1, SPARC, SEMA3B, SVEP1, SEMA4C, ITIH3, HTRA1, LTBP4, SERPINA3, PLXNA1, OGN, PAPPA, ASPN, CTSH, WNT7A, TNC, CHRDL1, COLEC10, IGFBP4, COL14A1, PLXNA3, CLEC3B, COL15A1, P4HA2, IL9, TGM2, FN1, ADAMTS13, TGFBI, KNG1, IGFBP2, FGF2, MASP2, MDK, VTN, SERPINF1, NTN4, EMILIN1, COMP, INHBA, ANGPTL4, S100A4, LUM, VEGFA, SDC2, CSTA, CTSC, S100A1, LGALS8, FBLN5, MST1, S100A11, ADAMTS16, RELN, ANGPTL2, SPON1, PRSS12, BMPER, PAPLN, HMCN1, S100A8, CTSZ, ADAM19, CTSK, ADAMTS2, SPON2, ADAMTS4, COL3A1, LAMC1, PLG, SEMA3E, BGN, FGG, OIT3, PLOD3, HPX, HGFAC, S100A14, MMP19, IGFBP3, TINAGL1, F10, LAMB2, CSPG4, COL4A1, HCFC2, S100A13, ADAM10, ECM1, ADAM12, IGF2, PLXND1, CILP2, VCAN, COL1A1, POSTN, IL17D, IGFBP5, VEGFC, CCL20, THBS3, LOXL1, SFRP1, SERPINA6, COL4A6, MATN2, LOXL2, NID2, TIMP2, WNT5A, AMBP, EGLN1, VWA1, SEMA3C, FGB, CTSS, SERPINH1, FBLN1, FGF5, THBS1, PRELP, HABP2, COL1A2, HAPLN3, MMP2, ITIH4, THBS4, SERPINE1, TGFB1, S100A6, CCL26, LAMA3, MXRA5, MMP11, LOX, SERPINB8, SERPING1, MMP1, LAMB1, PAMR1, FBN2, BMP1, LMAN1, MFAP1, COL5A3, BMP2, TIMP3, EDIL3, AGRN, WNT7B, PODNL1, SDC3, ADAMTSL1, SERPINA1, HAPLN1, PRG4, SERPINB4, CTSB, ELN, IGF1, EGFL7, COL6A2, SERPINF2, PLOD1, ADAM17, CTSD, CLEC11A, FBLN7, ABI3BP, COLEC12, ANXA2, PDGFA, COL4A3, SRPX2, SRGN, HCFC1, CXCL6, SERPINB12, LGALS1, FMOD, WNT5B, COL11A1, SEMA3D, MMRN2, FST, PCSK5, SNED1, S100A9, NID1, LRG1, FSTL3, GPC1, F13B, CRELD1, CTHRC1, TLL2, LTBP1, EBI3, THSD4, ITIH1, ADAMTSL4, PLAT, ITIH2, COL6A1, GDF15, TGM1, ANXA5, ADAMTS7, HRNR, PCOLCE, WNT2B, SERPINA7, HSPG2, S100A10, AEBP1, DMBT1, THBS2, ADAMTS5, CCBE1, GPC6, VEGFB, SULF2, ADAM9, CST4, COL7A1, COL8A2, F2, CRISPLD1, COL16A1, MFAP5, SERPINB3, LOXL4, MASP1, TGM3, ANGPT1, NTN3, S100A16, AGT, SLIT2, COL13A1, IGFBP7, FGFBP3, FSTL1, LGALS3, COL10A1, INHBE, GDF5, TNXB, A2ML1, P4HA1, SERPINB1, GREM1, SERPINA12, ANXA11, SERPIND1, COL22A1, C1QTNF3, FBLN2, TSKU, ANXA7, DCN, ZFP91, ANXA1, HTRA3, CRIM1, SERPINA10
